Gene lists read by software from the paper's tables and supplementary files (Rummagene). Names were converted to human gene symbols, whatever the organism studied; row order is not kept.

Genes (44): EFCAB12, ZNF471, OR2AT4, B4GALNT2, OR52W1, ERVW-1, RASEF, MAB21L3, CALHM5, KCNMA1, ZBTB8B, ARFGEF3, FGF13, MIPOL1, USP6, CREB3L1, SOX2, INTU, GABRP, WTIP, MYLK3, SLC2A14, MYO10, RASSF9, ZC3H11D, HCAR1, SCGB3A2, APBB2, FRK, TFPI, OR5A1, RNF223, LILRB5, XKR4, AGXT, COL7A1, CFAP54, IFNW1, KCNJ6, ASPA, RAB3B, ADAMTSL3, GALR1, TTC7B
Column: Table_10.xlsx-Sheet1-yellow
Caption: common genes between co-expressed genes in each module and DEGs (DE_Smodule) were explored ( **Supplementary Table 10**)  Common genes between co-expressed genes in Smodules and DEGs (DE_Smodules) (severe and non-severe modules)  Click here for additional data file

Genes (28): FAM111B, CLSPN, UBE2C, CNKSR1, CDC45, KCNN3, HID1, PKMYT1, AURKB, SLCO4A1, SMTN, PYCR1, RAD54L, POU2AF1, TEDC2, FCRL5, IFI27L1, EXO1, DERL3, UCHL1, ALDH1L2, SPAG5, PHGDH, CCNE1, PRC1, B4GALT2, TROAP, XRCC2
Column: Table_10.xlsx-Sheet1-black

Genes (174): NCAPH, AURKB, E2F7, TNFRSF13B, MCM10, RUMY2, POC1A, CKAP2L, DTL, NUSAP1, ANLN, PYCR1, PDIA4, CENPM, JCHAIN, BUB1B, PDIA5, CDC20, SLC2A5, RAD51, HSP90B1, DERL3, TICRR, OIP5, CCNE1, CALU, GLDC, SPAG5, SHCBP1, KIFC1, KIF2C, RUMY1, GINS4, CCNA2, TSHR, PLK4, CCNF, TCF19, DEPDC1B, TMEM106C, IFI27L1, CAV1, CDCA5, KIF18B, CDK1, KIF11, E2F8, GINS2, CDT1, CDCA3, HMGB3, CENPF, RUMY4, RRM2, MCM2, MELK, CDC45, PIMREG, NCAPG, CCNB1, CENPN, ERLEC1, DNAJB11, IGLL5, NET1, BMAL2, ORC1, DLGAP5, SELENOS, EZH2, KIF23, HJURP, PLAAT2, CD38, NEK2, TROAP, FEN1, ARHGAP11A, PSAT1, BUB1, KIF20A, ESPL1, PDIA6, SPC24, FOXM1, NUF2, EXO1, DSCC1, GPRC5D, TOP2A, CDC25A, MZB1, STMN1, IRF4, CHAF1B, KCNN3, TXNDC11, PCLAF, SACK1D, POLQ, PLK1, TPX2, BHLHA15, HASPIN, CDCA2, CDC6, SEC11C, TNFRSF17, TRAM2, TK1, PKMYT1, PBK, SDC1, SLC1A4, CLSPN, SPC25, UAP1, SKA1, PCNA, MKI67, SLC16A14, GINS1, HMMR, MIXL1, SCD, WDR62, KIF4A, ZBTB32, ESCO2, CHEK1, ASPM, PHGDH, ABCB9, CENPW, CENPU, KPNA2, TYMS, FKBP11, CDCA7, TTK, GMNN, MYBL2, UBE2T, SEL1L3, XBP1, CHAC1, NDC80, MCM4, CDCA8, DEPDC1, FANCI, POU2AF1, RAD54L, NT5DC2, ORC6, ITM2C, CENPA, DHFR, PTTG1, CDKN3, TUBG1, CDC25C, GTSE1, ZWINT, MND1, MCM6, CIT, TRIP13, TXNDC5, AURKA, CEP55, CCNB2, BIRC5, SPATS2
Column: Table_4.xlsx-Sheet1-Cyan
Caption: DEGs, the common genes between DEGs and genes in Smodules were identified (DE_Smodules) ( **Supplementary Table 4**)  Common genes between co-expressed genes in Smodules and DEGs (DE_Smodules)  Click here for additional data file

Genes (53): RPS27A, ZNF32, RPL35, RPL35A, RPS24, RPL11, PFDN5, TPT1, RPS3A, PHF14, RPS14, CD3D, RPL4, XPA, RPL24, EEF1B2, RPL27, CWF19L2, RPS29, RPS25, RPL30, EIF3E, RPL7, FRA10AC1, TOMM7, RPL9, DMAC1, RPL22, RPS20, RPS23, KLRB1, NDUFAF2, RPL6, LSM8, ANXA2R, RPS6, RPS21, RPL5, RPL23, RPSA, ZNF480, RPL21, RPS27, RPS18, RWDD1, NSA2, ABHD10, RPL15, TOMM20, CD52, EEF1A1, RPS7, NIFK
Column: Table_4.xlsx-Sheet1-darkturqouise

Genes (88): SERPING1, MAD2L1BP, FBXO39, RSAD2, TENT5A, STAT1, IFI6, BATF2, SP140, RIGI, GRAMD1B, LAP3, ETV7, MOV10, CCRL2, EPSTI1, GPD2, OASL, RTP4, USP18, IFI44L, UBE2L6, SAMD9L, NEXN, BTN2A2, TAP2, MTHFD2, HSH2D, SEPTIN4, GBP4, HERC6, GBP5, GBP1, PARP14, STAT2, XAF1, OAS3, IFIH1, APOL1, TRIM6, AGRN, OTOF, KIAA1958, ZNF684, TOR1B, BTN3A1, IFIT3, APOL6, EPHB2, GCH1, IFIT1, OAS1, IFIT2, TRIM14, DTX3L, OAS2, PATL2, FAP, PHF11, BTN3A3, ZCCHC2, DHX58, ZBP1, EIF2AK2, NUB1, TRIM69, SCARB2, GALM, DDX60, CMPK2, WDFY1, RUBCN, GBP3, IFI44, IFIT5, FANCA, CMTR1, MX1, PARP12, FBXO6, HERC5, SMTNL1, IFI27, SPATS2L, TRIM5, SIGLEC1, CCR1, SAMD9
Column: Table_4.xlsx-Sheet1-lightyellow

Genes (48): RPL12, RPS4X, MTRES1, RPL27A, RPS12, RPL3, RPL8, RPS3, FBL, CLMB, BATF3, RP9, RPL36, TRAPPC2B, RPS26, CRIP1, RPL37A, RPL38, LYRM9, RPS5, RPS19, RPL13, RPS16, CCNQ, RPLP1, RPS8, RPS2, RPL18, TMEM141, WDR70, RPL19, C12orf57, FUOM, ZRSR2, RPL18A, RPL32, RPL13A, RPL14, MICOS13, RPLP0, RPS11, MTLN, THG1L, RPLP2, RPL10, RPL29, RPL10A, SDHAF4
Column: Table_4.xlsx-Sheet1-midnightblue

Genes (37): FAH, GP1BA, CMTM5, PDLIM1, CDKN1A, PCYT1B, LRRC59, TGFB1I1, GAS2L1, ALOX12, VWF, MYL9, NT5M, TREML1, SPOCD1, BEX3, GFI1B, SAMD14, CTTN, ITGB5, PEAR1, GP6, MAP1A, ITGA2B, ABCC3, F2RL3, TMEM40, KIFC3, EGFL7, CLU, PTCRA, SMOX, GP9, MGLL, TSPAN9, TAL1, SMIM5
Column: Table_4.xlsx-Sheet1-orange

Genes (1351): TTC4, AEN, AIRE, TMEM86A, CACNA1I, FARSB, SPAG8, PDXP, SPIRE2, ASNS, NEIL2, BOD1, ZNF618, KCNJ14, AMOT, ZNF696, RNF43, TDP1, FGFR2, MMACHC, CCDC122, CD1E, PAAF1, HLA-DOA, VAV2, PPP1R16B, TRIM32, ZNF76, DCAF1, GPATCH4, FOXRED2, SEZ6L, MTA3, SPIN2B, UBAP1L, DIABLO, LRRC56, ENTR1, KIF19, CACNA1F, TMEM116, HLA-DOB, ALS2CL, PDE6B, PTGFRN, GLOD4, DCHS1, MDC1, SLC9B2, SYNGAP1, GCSAM, PCCA, ACSM3, ALDH7A1, NTAQ1, ZNF629, HMGXB3, GSPT2, RANGRF, GEMIN4, DNHD1, MED24, TIMM8A, TUBGCP6, ZNF469, LRP5, CXXC5, CA11, NIBAN3, OXNAD1, EPHA1, HEMK1, PRR12, NAT10, FANCF, TSPYL5, CD209, ANO9, ARHGAP10, STOX1, PLEKHG5, KIAA1328, ZNF70, NINL, PFKM, METTL2A, CMTM8, PAX5, NTPCR, CNPY4, FASN, MCF2L2, RWDD2A, SOX13, DCAF4, ZNF74, THBS4, TSHZ2, NDRG2, HPCAL4, ACTR5, CD72, PEBP1, NPTXR, AKR1E2, ZNF48, COL5A3, LAT, SLC7A8, ZNF512B, RNF207, PRKCQ, SEPTIN8, BEND5, SLC20A2, SKAP1, PCYOX1L, TOMM5, CCNI2, CLCF1, DIS3L2, TAMALIN, C12orf42, NUDT7, GLB1L2, DDX51, TTC9, ALOX15, ZNF689, ARHGEF4, FIGNL2, TKTL1, SLC4A3, MFHAS1, SEMA4F, SIRAL2, TULP3, RBFA, KLHL34, FBLN2, SEMA7A, HAPLN3, CDHR3, DGCR8, BACH2, OLIG2, WDR27, ZNF239, OBSCN, MRPL46, SPEG, CENPP, CSNK1E, EBF4, CACNA2D3, PLLP, SMIM10L2A, ADAMTS4, TEF, MAPT, MYH3, BFSP1, N4BP3, COX10, PLA2G2D, MAGED1, ADGRD1, CCNB1IP1, LRRC43, FAM81A, LOXL2, MPP2, PFAS, RIC3, ALKBH2, MMP28, MSTO1, WWOX, ZNF789, PLEKHG4, FLNB, FOXP4, DHX32, ZNF71, IL2RA, ASB2, TUBGCP5, ARRDC2, DAZAP1, IFT22, TMEM143, MRPS24, SPOUT1, AGAP6, ZC3H7B, ZNF544, RPL36A, WARS2, LBH, SOX12, POMT1, BCAS4, RTL5, NF2, SLC12A3, GRAPL, ULK3, RBM14-RBM4, CCDC120, BZW2, AHDC1, NELL2, CA8, DUSP2, CCL4L2, CD22, SEMA4C, SLC22A23, LZTS2, USP13, SUPT3H, CCR9, DIP2C, P3H3, B4GAT1, CHI3L2, EVL, CEP89, ARMCX1, ZNF777, SRGAP3, CNOT12, KDM2B, DUSP8, MPRIP, FOXP3, TVP23A, DCTD, MAL, MMP11, PLXNA1, MYBBP1A, LILRA4, UTP4, S1PR5, SGSM1, IBA57, C17orf67, PEX5, LANCL2, CD180, MAN1C1, NMUR1, NOL6, ADGRA2, CARD11, VMAC, ABHD15, HAS3, CBLN3, IL21R, ZFP64, SNRPN, SEMA6C, RPS6KL1, C3orf18, RTL10, DPP4, RMDN3, LRFN3, DNAAF5, COLQ, IFT38, AEBP1, MIPEP, CPLANE2, ZSWIM5, CCL28, ARMCX2, FAM120C, HKDC1, LBHD1, POLR3E, TMEM25, GTPBP6, PRDM15, KCNG1, UCHL3, ST6GALNAC1, ARL4C, NOG, KIF5A, COL6A2, TANGO6, C19orf12, DBNDD1, SEMA4G, DTX3, MYO1E, CCR3, DUSP14, ZNF589, TESPA1, HYKK, TP53, FANCC, PRDM11, FBXO32, ZFTA, MTHFD1, FRMPD3, ZNF703, ZDHHC1, SLC16A11, TCF7, CCDC183, ZNF287, PRSS33, ADAMTS10, TENT4A, NAA40, B3GNT3, FCMR, MRAS, RAB40B, XYLB, DDR1, TRO, CARNS1, PMP22, ECHDC2, ECI2, RPTOR, SLC41A1, UBASH3A, ARHGEF9, MORN3, NPTX1, ZNF773, CELSR1, PARP1, SIGLEC8, SLC41A3, CAMKMT, ZNF875, KDM8, ELK1, METTL27, ENGASE, CXCR6, ZNF324B, ITGA3, SLC25A4, NPIPA5, PDCD2L, TNFRSF25, USP40, WNT7A, ELAC1, ANKRD52, MB21D2, MDGA1, ADCY9, ADAM12, MORC2, COQ10A, HAUS7, ATXN7L2, PHF10, KIAA1671, TTC34, GAL3ST4, SNPH, BRD3OS, WNT10B, C10orf143, AMT, MAP3K12, ZNF202, THOC3, ERFL, NIPSNAP1, DEMA1, ARHGEF39, ZMAT4, SLC2A11, TWNK, SCIMP, GPAT2, CLYBL, ZNF329, SRSF8, STARD9, BACE2, TSPAN6, GPRASP2, CCR7, CLDN7, ACE, ASIC3, COQ6, URB2, TRIM65, HEMK2, RALGDS, ATP8B2, HNRNPA1L2, CABP4, ANKRD13B, ZNF16, ACVR2B, MTRFR, HLA-DPA1, DUSP10, TIAM1, IQCK, ALDH1B1, CCDC180, SPON1, TCTN3, SACK1G, ANO8, ZNF135, PCDH1, POU5F1B, ZNF19, PRXL2A, ZNF280B, MEOX1, ATRN, NEURL1, ESYT1, ANKRD16, SLAMF8, CDC50B, ISM1, RHOH, ZC3H12D, GPR150, CELSR2, EEF2K, SIRPG, C17orf100, RHEBL1, HAUS5, ZDHHC14, ZNF57, TMEM204, UNC5CL, TP53RK, ADGRG1, CCDC102A, CCND2, RIMBP3, AP3M2, TTC27, AUTS2, ST6GALNAC6, CHST10, CD8B2, APOL3, BDH1, PPP1R13L, FCRL6, AKAP12, ABCA3, EDA, ZNF69, SLC25A23, PPRC1, SSRP1, PGAM5, SCAMP5, ZNF343, PPP1R3F, SLC25A38, MTHFD1L, PATJ, TRPV1, CIITA, TNK1, PHLDB1, DCP1B, ABTB3, FCGBP, FBXO25, SEC31B, EARS2, FBXO10, TFAP4, CYB561, PLCG1, OLFM1, LIPE, ADSS1, APOBEC3D, PMEPA1, DUOX1, PCDH12, RNF212, CD4, EEIG1, TMEM42, PLA2G7, CD83, MRPS25, ZNF880, CRYGS, TMEM18, SV2A, FTO, TIGIT, SCNN1D, SIPA1L3, ECRG4, MROH8, SLC22A17, SCMH1, AKAP1, CD247, ZFP82, GZMK, SBK1, NSMCE3, PKD1, RBM34, RTEL1, PAIP2B, FXN, ZNF707, PIGL, PHF19, LRRN3, ZNF517, CCDC136, LSS, GCN1, SERPINH1, TMEM8B, ROBO3, CLCN2, UBQLN4, GPA33, COLGALT2, AK5, MCF2L, ANKS6, LLGL1, GIMAP1, RNF157, RUNX3, NEFL, CDR2, XCL2, DNAH6, RUVBL1, EDARADD, RCAN3, SH3YL1, RTN4R, MAPK11, NUFIP1, LIPT2, SPATA7, NLGN2, UQCC6, ZNF565, BCL11A, DPH2, ST8SIA1, SAAL1, RAB11FIP3, SLC25A25, CCDC200, FOXK1, XKR6, CBX5, ZSCAN21, ADD2, HIC1, AMER1, ZFYVE9, PPP2R2B, OVGP1, ACOT2, PACSIN1, SORCS3, SLC25A15, ZBTB46, RASA4, DHRS11, DNAJA3, NMT2, ICMT, TRIM16, MRPS27, TMIE, PRSS35, DPH6, EPHA2, HIVEP3, DTX1, MYRF, COX16, SDK2, PRPF40B, PPP1R3E, ANKRD23, RRS1, SHISAL2A, AGFG2, ANGPTL6, POLR3D, GEMIN8, SNX15, STPG1, LARGE2, LLGL2, BCAR3, ABCF1, CMSS1, SF3B3, P3H4, FCRL3, KLC2, ZC4H2, LTA, TFAP2E, ZNF337, KAT14, GPC2, CRIP2, ZNF233, FBLN7, C1orf54, TMEM171, BTNL9, ZMYM3, AKR7A3, PLD4, AACS, TLE2, ITPRIPL1, DAG1, PIK3IP1, CDC42BPG, PRAG1, CCND1, MSH5, TLCD3A, ZDHHC11B, CYP2J2, HABP4, TMEM120B, GEMIN2, ZNF578, DDX10, MCM3, DEGS2, GPRC5B, FCER1A, GPSM1, OLFM2, FLT3LG, IGFBP4, RAD51D, RPP40, DLG3, CXCR5, MAMLD1, CRB3, SETD1A, ZNF530, TSNARE1, SERHL2, RBM19, FGF9, PTK7, KLHL17, DOCK3, ADTRP, CCR5, CHST14, LETM1, RWDD2B, AARS2, FBXL16, DNAJC19, LRIG1, ZNF132, CNN3, TOP6BL, COL6A1, RCCD1, CA5B, APBB1, MRI1, EFNA5, SH2D3A, CAPN5, ADAMTS13, NOP14, VSIG1, CD2, SIK2, SUSD4, SRR, ZBTB4, URGCP, MGAT3, LZTR1, ZSCAN2, RORC, CYSLTR2, ABLIM1, ZNF433, TTC22, PRX, PFN2, CARMIL3, PREP, AARSD1, NT5E, CDAN1, SLC9A5, ANKMY1, KCNC4, TTLL1, SLC26A1, MRPS30, SLC25A33, MAMDC4, UMPS, SLC12A4, TDRKH, SFRP5, KLHL29, GATA2, TRAF1, CAND2, MYC, SPRYD4, PID1, LCK, IL24, MAGEE1, CRY2, METTL2B, CD40LG, FGFRL1, JPT2, TPPP3, CEP72, MAP7D3, FOXO3B, THTPA, RHEX, ERBB2, SYNPO, SLAMF1, FBXL14, CBR3, SPN, QRICH2, TMCO4, DKK3, SETD6, TGFB3, PWWP3A, B3GAT1, NEURL4, PI16, TRIT1, TIGD6, IGFBP3, ZNF554, FAM24B, FITM2, TSPYL2, HCN3, CLIC5, GALNT12, SARM1, URB1, RHOXF1, C2orf15, SMYD4, UBE3D, MID2, PPAN, NEFH, TOP3B, PRPF19, PRRT1, TMEM229B, PIGO, SFXN2, NUP188, CTSF, KLHL25, NBPF15, PDCD11, DET1, MXRA8, RARG, CACNG8, SLC60A1, ADARB1, ZNF395, SPOCK2, BAHD1, TTC24, ZNF662, GOLGA7B, DEPDC7, TXNRD3, TUBG2, RYR1, ANGEL1, PROCR, FMNL3, ENG, ZNF541, ZNF792, FXYD7, IFFO2, CFAP298, DLL1, GALNT6, DDX31, AKAP3, NPAS2, DHODH, DOLK, DPH1, RTL6, APBA2, MAP3K9, ADGRL1, KIR3DL2, CARMIL2, UQCC1, MYO19, ITFG2, KDSR, JMJD7, METRN, ZNF34, CD5, TAMM41, CATSPERG, PPP3CC, SARDH, NRP2, ATP8A2, SLC5A6, IL27RA, ZNF232, PDE9A, S1PR1, FLT4, ZNF485, CENPV, LCMT2, NUCLEOLIN, VIT, ZNF607, CUX2, IFT140, ZNF783, SHPK, ZNF717, USP36, CSKMT, FBXO15, GDPGP1, HADH, TRMT61B, PDGFRB, FN3KRP, LMTK3, ALDH1A1, RABL2B, SMAD3, HLA-DMB, MEGF8, GSDME, USP51, KAT2A, MECR, CNTNAP1, ZNF275, RAB11FIP5, RHOBTB2, PATZ1, SNX9, RASGRF2, TTC16, ITPR3, CCDC88C, LDOC1, UTP14A, EPHX2, ZNF584, DLK2, MYCL, TMEM201, SAMD10, PRSS23, SLC25A42, BEX5, ATF7IP2, KNOP1, PCED1B, TUBB4A, DDX24, ATG9B, IGSF9B, RNFT2, ELP3, RPUSD4, NOL9, TUB, ZSCAN22, CA6, DMPK, ZFYVE28, TADA2A, PDZD4, SALL2, NOS3, GAR1, MAMSTR, GIMAP5, SLC16A10, C15orf62, PNMA3, MORC4, NAB2, CELSR3, XCL1, LEF1, UBXN10, CLIP3, GGACT, TCL1A, DNAJA4, NR1D1, ADA, INTS14, MAGEF1, FEZ1, MORN4, MPI, SHF, PLXDC1, ANKK1, FTSJ1, RCC1, EXOSC6, LGR6, GPR157, PTGDR2, UBE2V1, ZNF416, MTCL2, BAG3, DNAI2, THNSL1, CNPY2, PSMG4, IL11RA, ZHX3, MTERF4, KCTD15, ABHD1, SIRT4, ZC3H12B, ATP10A, ELOVL4, BLMH, ZNF786, CCN3, CYP2S1, CACNB1, LZTS3, TTLL11, LYSMD4, ACKR3, PPP5C, ZNF683, TCEA3, HOPX, PC, ZDHHC8, NUP88, EDAR, HLA-DQA1, DHX35, IQCC, ABL1, TNFRSF13C, ZFP41, SLC46A1, IFT172, KCNIP2, TMEM231, ZNF256, SLC29A2, CD1C, QPRT, LSR, TMEM97, ZNF568, FBLN5, ARVCF, POMGNT1, SMKR1, ZNF853, NAP1L3, RIMBP3B, TMEM14A, PIEZO1, CCDC86, C2orf92, PARS2, IL23A, SPRYD7, ZCCHC18, WNT10A, HIP1R, KLHL32, HILPDA, P2RY10, UTP3, RPAP1, CYP2E1, FANK1, JAKMIP1, FDXACB1, PEX7, PCNX2, ME3, LPAR5, WNT1, FAM241B, EID2, PRR5L, WDR90, PPFIA3, NPIPA1, HOXB4, KCTD1, CDK20, EID2B, PAN2, POLR1G, LARGE1, HOMEZ, HOXC4, TRMT44, THEM4, ENHO, UBIAD1, GLB1L3, ZNF540, PNPLA7, PIGP, ATP1A3, PET117, IRF8, USP11, TSPAN10, TTC28, PYROXD2, NCALD, PLXNA4, KCNMB4, CAD, POU6F1, ACACB, SEMA6A, PODN, HS3ST1, FAHD2B, REG4, TPPP, ACOT4, SNED1, PJA1, ZNF133, SUPV3L1, CAMK2N1, CD248, TJP3, TMPRSS13, HLA-DQB2, KCNC3, GSDMB, RAI1, SMPD3, RTKN, ABLIM2, GLS2, ZNF599, METTL16, LRRC20, LYNX1, LARS2, ZNF142, CCDC78, PLXNA3, SPNS1, BCL7A, TIFAB, NOP9, ACOT11, KLKB1, KHDC1, TRABD2A, RABL2A, SPIB, EPPK1, MKS1, CHAD, SLC5A5, CSNK2A2, ATIC, SFMBT1, NSG1, PDE4DIP, IL18BP, P2RY11, OTUB2, RIOX1, CLSTN1, C19orf44, TPCN1, FECH, PLEKHB1, PLSCR3, ALDH18A1, CD8B, TSNAXIP1, ZNF785, FYN, MACROH2A2, KIR2DL1, KRT73, GAREM2, FAM86B1, L1CAM, NUP210, STKLD1, GATA3, ARHGEF25, REEP6, ENO2, RFPL2, CEP170B, FCER2, GDF11, ZBTB40, ACER1, CD1A, SH3PXD2A, ZMYND19, TMEM177, HLA-DQA2, CACNA1H, ZNF575, TMC8, UCP3, AGMAT, GOT2, HEATR9, SYT17, METTL17, CNR2, EOMES, CDC25B, CCDC34, DUSP7, ST6GAL1, STMN3, DISP1, CMKLR1, PLCH2, CD3E, SETMAR, PIANP, XPNPEP2, CACNA2D2, MCUB, ZAP70, TMEM41A, AXIN2, IL2RB, DNASE1L3, HHAT, PDZK1, TSR1, MRNIP, TTYH2, TSEN2, AMZ1, HOXB2, IDO1, DRC3, LIG1, ZBED3, ID3, CD244, RASA4B, PCNT, TRIM46, SPTSSB, IMMP2L, EPM2A, AMIGO1, DACT1, PAQR8, MCOLN3, ZBTB42, CPA3, ENOSF1, CLEC4F, PASK, TTC12, NAP1L2, UFSP2, GGT7, SPAG16, FBXO41, ADAMTSL5, RGMB, GNAO1, FAAH2, FANCE, RDH16, ALDH5A1, EFHD1, PM20D1, SGSM2, PLPP1, GIPR, FAM171A1, WDR4, FHIT, SOX8, GSTA4, BPHL, CD8A, MAGEH1, DAGLA, SLAMF6, PLAAT5, ZNF497, RDH13, AZIN2, ADGRG5, BCL9L, DNMT1, JRK, NPIPB15, ZNF77, MTUS1, HIC2, ZNF835, NCAM1, TEAD2, GPR19, CHCHD6, ARK2C, EEF1AKMT1, C14orf132, ATN1, CD6, BEX2, NPR2, TCTN2, HSPG2, TTC39C, APBA1, DUSP4, MARCHF9, RRP1B, THSD1, NBPF9, P2RY2, SCLY, MICAL3, KDF1, INPP5E, S1PR2, RFTN1, DCLK2, OTUD7B, FCRLA, IL5RA, UNG, L3MBTL1, NUDT6, POLR1A, DENND2D, IMMP1L, CD27, METAP1D, NLE1, RPUSD2, TRIM73, MAPKBP1, GPR55, RSAD1, LDLRAP1, TRAF4, L3MBTL2, CATSPER2, NLRP2, PPP1R37, SACK1H, KICS2, PIK3C2B, BICDL1, AQP3, FGFBP3, PGBD1, SPINDOC, NOL10, HDC, STXBP1, ADAM23, LY9, ETNK2, KRT5, TRIM17, POLR1E, NUDT13, MCOLN2, TBX21, PPP1R13B, ZNF419, ADAMTS17, ZNF251, SLC9B1, LTK, MTA1, ASIC1, GTPBP3, NOLC1, SMYD5
Column: Table_1.xlsx-Sheet1-black
Caption: adjusting the threshold value to 0.25. As a consequence, 16 modules were resulted ( **Supplementary Table 1**)  List of genes in each identified module from the analysis of COVID-19 vs. healthy subjects  Click here for additional data file

Genes (1632): HTATSF1, RHOBTB3, NICN1, ZFP28, SASH1, SLC66A3, NID1, SAMD4A, IDE, PGRMC2, USP45, SKIC3, COL19A1, CD2AP, ZXDA, TAS2R4, RECK, GCNT2, VANGL1, DOK6, SPTLC3, ADRB2, CCDC50, RGPD5, MYO5C, ENPP4, EXD2, TLR7, SNAPC1, DROSHA, IFT46, WRN, KATNAL1, WDR17, SNX24, NR2C1, NR3C2, DEPTOR, GNE, ALG10, SLC22A5, MAK16, NAF1, CHD1L, ARL17A, DCUN1D4, CERS6, CRY1, TRIM61, KCTD7, ARHGAP32, MAP10, ELP4, INTS2, TMEM156, MYLK4, PLCXD2, ACVR2A, EVC2, RCN2, CFAP418, ESYT2, FAM3C, MAP3K4, TMEM38B, AGPAT5, RLIG1, ENOX2, XPO4, PRPF39, VEZT, ALG10B, MACO1, WDR76, ZNF300, TFDP2, BIRC3, SMYD2, ZNF223, NME7, PDZD2, LRPPRC, ZNF829, NEMP2, PRIM2, ZNF614, GPAM, USP28, DENND11, MTCP1, BCL2, KLHL3, ZNF571, RAB12, MTERF3, ANKRD42, SMAD7, RPS4Y1, CLN8, AP4S1, MTMR2, CCDC77, TMEM117, CHAMP1, ZNF320, ADHFE1, NUP43, PRKN, EIF5A2, ARSK, AIRIM, DDHD2, CAMSAP1, PURA, CFL2, TSGA10, ZSCAN26, LAMA2, ZNF181, ARL17B, PPIAL4C, ZNF138, MTERF2, PTCD2, AASS, COX18, TAF5, NRIP2, EVC, NBPF3, LTV1, PEX3, WDCP, ITGA10, MTPAP, ZNF285, CROT, ELP2, P2RX7, STK36, ST3GAL5, GPD1L, PLS1, NBPF20, PARD6B, METTL15, PLEKHA1, SCML1, FAM167A, DPF3, TUBGCP4, ZC3H8, MFSD6, CPLANE1, RAD52, SAMD12, IKZF4, OTUD4, TYW1B, RAD1, RBM45, ABCB1, WDR3, NOM1, ZNF619, GPHRA, ZNF227, NCAPD3, EEF1AKMT2, TNFRSF11A, ZNF549, HOOK1, FAM111B, ZNF141, LACC1, STYX, ZWILCH, NUAK1, COL4A3, ZDBF2, SMARCE1, SPEF2, UBA5, KDM5D, GOLGA8B, EBAG9, ZNF483, CX3CR1, KLRC3, ADAMTS1, TAFA1, SLC18B1, TRIM44, DIPK1A, CRIM1, ZNF548, PROX2, PDHX, ZNF473, TRAT1, KCNA3, RIOK1, YPEL1, MTAP, NANP, IL23R, IKZF3, DNAAF2, SMARCA1, ZNF519, SLC4A7, CEP76, ZNF639, DLST, ZNF675, ZNF229, SS18L1, ULK2, CLCN6, SH3BP4, DYNC2H1, ATAD5, ZNF124, SH2D1B, SLC25A17, POC5, ZNF331, JADE3, HEG1, CRAMP1, BEND3, AGAP9, FYCO1, GPR180, E2F5, ZNF286A, ZNF823, RNF227, ANKRD26, POLA1, ZNF606, WWC2, KMT2A, IPO7, FAM133B, PHLPP2, C17orf113, NR1D2, SLC16A7, SHPRH, ERCC8, NREP, KIT, SOX5, PDE8A, SYNJ2BP, ZFP69, TASP1, CCR4, KCTD6, COBLL1, NAP1L5, KLHL42, N4BP2, ZBTB5, ADAMTS6, CCDC134, UBA2, BIVM, EPS8, RXYLT1, C3orf52, ZNF284, RFX5, PHC1, THAP2, DRC9, MARS2, ZDHHC15, KATNAL2, IRAK1BP1, MYEF2, CCDC102B, ASB3, SOCS6, ZNF347, RAPH1, ZNF226, RAD9B, ERRFI1, ABCB4, RAD54B, CEP126, CAMK2D, ALMS1, EBF1, CLCC1, ZNF555, UTP20, FASTKD2, AHNAK, EXOG, ARMCX4, RGS5, TYW3, L3HYPDH, ZNF678, ZNF154, ZGRF1, CHN2, GTF2H3, ITM2A, ZNF718, ZNF831, TJP2, SSB, PACRGL, TMA16, KIAA1586, POGLUT3, ZNF573, CYB5R5, SUCLG2, CBFA2T2, SLC38A6, PPP1R9A, COL4A4, NEXMIF, CCDC6, PRKCH, SLC16A1, RAB9B, TMEM161B, CBLB, ENOPH1, RAD18, HLF, MDFIC, SMIM13, ZNF550, CHIC1, MSH2, PRKX, BEND4, SGCE, SCN3A, CDKL1, DOCK7, GDAP1, MTFR1, C4orf50, ZNF14, NBPF8, CHN1, HERC2, WEE1, AGAP5, ZNF816, RBL1, DLAT, ZZZ3, RAB39B, MYO1D, PCID2, NUBPL, EHHADH, PTCD3, SLFN13, PREPL, IL7R, DAB1, SLC4A8, ZNF610, GPHN, TNFRSF21, AGBL3, LRP2BP, OTUD7A, CDK6, CD200R1, EPN2, FBXW8, CAPS2, ITGA4, CD160, PACC1, MTBP, ELK4, RNF125, SLC25A6, ANKRD46, OSGEPL1, MINAR1, ZBTB14, ZNF345, ELL3, HDHD2, DIXDC1, CETN3, ZFP14, TRRAP, HIVEP2, LNP1, MOB3B, AKAP17A, TM4SF19, MRTFB, PRKCA, KIF3A, C2CD2, RGS1, THEMIS, DRC2, ZNF146, EPHX4, ZNF510, EIF4B, CD69, LMLN, CEP85, CIP2A, HEATR1, CREBL2, SUV39H2, INTS7, ENPP3, COA7, ENPP5, ARL1, SLC35D4, PSD3, PEX11A, INPP4B, RAVER2, FBXO21, KLHL14, TOMM70, PDCD7, ZNF175, ZDHHC21, CFAP36, KCNH8, PCGF6, NRIP3, AKAP11, TPD52, PLCXD1, RASSF6, POLR1F, DCAF17, GIMAP6, ANKRD31, FAM216A, WWP1, PIGM, ANK3, ZNF85, CTTNBP2NL, ZNF605, TC2N, CENPL, GLMN, DNAJC27, NIPA1, KALRN, FHAD1, PLEKHA8, CD80, ZNF525, DNAJC24, TET1, DTD2, SOCS2, LINGO2, SLC41A2, BBS2, GSE1, RASAL2, TCERG1, CIBAR1, CYP4V2, PAFAH2, GPR15, SCRN1, NBPF1, POMK, KIFBP, TIGD1, CCDC91, DST, RNLS, FNBP4, CACNB4, ZFHX3, GP5, ZNF169, PARM1, ELP1, GAN, NPIPB3, GCSH, ULK4, TMEM220, LRP8, ZNF583, SETBP1, SEC22A, TPP2, AKAP5, NLRC3, NPAT, ASAH2B, NKRF, RNF144A, ZFP2, FUT8, ZKSCAN3, TRAK2, CDKAL1, ZNF83, C5orf34, ARL6, HEATR6, FUNDC1, ZNF778, EPHA4, MAPDA, WDR43, KLRF1, PCYOX1, MS4A1, ZNF600, NSUN6, NUDT9, ZNF891, ENPP2, ZRANB3, FIGNL1, ZMYM1, UGDH, TMTC3, ALG13, TAF5L, ZNF41, ZNF827, DCLRE1A, MYO6, CCDC25, SCAI, NUDT15, GDF7, SFMBT2, CRPPA, DCAF16, EEF1AKMT3, TEFM, TRPC1, ZNF75A, DPY19L2, ZFP90, LZTFL1, UBXN8, RAB29, DDX18, PLPP6, ZNF780B, NTN4, TIMM23B, AGAP1, AFG2A, PKIA, CLNK, TARBP1, ACAD11, JMY, CIPC, TBC1D9, ACTR6, EIF2AK3, ZNF711, STXBP4, MMAA, MISO1, WDR36, BET1, GPATCH2, CEP41, HOMER1, C1orf21, ARMCX5, MOXD1, FCRL1, CATSPERB, ADO, COX20, BBS9, ARHGAP42, ZNF724, BTG3, EML5, RADX, SIGLEC6, ZW10, TLDC2, WNT2B, MTMR8, AEBP2, ZNF253, ZNF30, ZNF596, KIF5C, TARS3, ZNF121, ZNF90, ZNF280C, USP54, BMP8B, ZNF37A, SLC7A1, SYDE2, MCPH1, FAM117B, POLR3F, TCTN1, SLC4A10, GNPNAT1, SLC38A11, CAPN14, PCDH9, HOXB3, SH3RF1, FAM156B, GARNL3, RSKR, CDK8, CYP2R1, PDP2, SACS, NEMP1, ZMYND11, ZNF221, KIF21A, NECTIN3, SLC38A1, ATG14, ICAM4, NUP205, CRYZ, TMEM254, INPP5F, POLR2M, TSLIG3A, CDH2, PALB2, SCML2, GPRIN3, GCSAML, TSEN15, FASTKD3, DGKE, USP27X, KPNA5, TADA1, DNAAF10, TLR3, PTGDR, PI4K2B, TBC1D19, PTGER4, VN1R1, CCR8, DNAJC21, UTP15, ZNF8, SIDT1, CTH, KRABD4, DHX57, SKP2, IQCB1, LIN9, EXOC6B, TMEM182, ZSCAN20, ZNF569, BCL11B, CENPQ, ZNF501, ZNF502, INTS13, GOLM1, TOX, WDHD1, CHML, NADK2, LRRCC1, GINS3, ZNF567, HOXA1, URI1, DOP1A, CTSO, PTPN13, EID3, SLC35G1, PTCH1, ZNF35, ZNF682, ZFP37, APLF, DNAAF9, SP4, PALLD, USP44, XKRX, ZKSCAN2, FKTN, GLCE, KHDRBS2, ZNF551, SPATA6L, FOSB, DNAJC28, LRRC69, RDH10, CCDC138, L2HGDH, PLCE1, CD3G, LIMD1, CARF, TMEM268, RNF32, TBC1D4, SESN1, MPHOSPH6, ADAM22, RUFY3, PANK1, CTNND1, CLASP2, ZNF91, CMTR2, PMFBP1, TRMT5, EFL1, TAF9B, EIF3J, ZNF879, RABGGTB, RRAS2, GPRASP1, RCN1, OXSM, DSEL, SPDYE3, ZNF208, SSPN, UPRT, NBEA, RACGAP1, ZNF621, DOCK9, RTKN2, ITK, SERPINB9, SGPP2, COX11, ARHGEF10, PER3, RDH14, NDFIP2, ZNF260, RALGAPA1, FPR3, TDRD3, TRIM68, PTGR2, SLC60A2, CCDC163, ABHD6, STAP1, NEK1, TMEM267, OSBPL3, MBNL3, NEB, ADNP2, IL3RA, ZNF10, SFXN1, MATR3, SAMD3, ZIK1, ZBED8L, ABCE1, SPIRE1, ZNF594, DNAI3, PGAP1, AHI1, TTC21B, TASOR2, MTHFD2L, FAABTP, EPRS1, SLC4A4, ZNF670, GCFC2, SGPP1, TTC3, LARS1, NAPEPLD, CKAP5, SCD5, FAIM, POFUT4, C1QTNF3, ZNF681, DCBLD1, FAM110C, POLR1B, ZNF736, EXPH5, FRMD6, CNKSR2, SRCAP, TMEM209, ABCB10, ZNF585A, GPLD1, ZNF813, STAT4, ATR, NDUFV2, RTTN, SEPTIN10, KLHL11, SETDB2, TSTD2, ZNF420, CYP2U1, SLC30A4, RASGRP3, AFF3, TIMD4, TIMCC, POGLUT2, CENPK, ZNHIT6, CHD6, PGBD4, TMEM181, ABI2, HMG20A, NDC1, WDPCP, CRTAM, MPEG1, FCRL2, DNAL1, RFX7, BTRC, POGLUT1, FAN1, ZFP30, CARNMT1, HELLS, CCSER1, MRPL42, PPIL1, ANAPC1, CHM, ICOS, TRAF5, MPHOSPH10, RLN2, TAF1A, FAM161B, PCSK5, ENTPD5, RBBP9, NRBP2, OPN3, IARS1, DNAJC14, AKAP7, CCDC141, SLC12A2, MGA, FAM227B, ZBED2, PLCB1, NKIRAS1, PRPS1, KBTBD3, ZNF17, PHF6, ZNF713, ZNF491, SNURF, MGAT2, TRIB2, HDX, HYLS1, CEP112, TBCCD1, CFAP97, BICD1, NUP54, RASGEF1B, CEP95, FTCDNL1, MIS18A, RAB2B, LIN52, TPRG1, MBNL2, ADAM28, SUN1, C10orf88, EML6, PEG10, ZNF749, ZNF354C, ZNF26, KLF11, HDAC9, GGCT, TRMT11, FZD3, AKAP6, TMEM135, EPB41L2, LYRM7, TBC1D12, ELOVL6, TMEM67, MS4A7, B3GLCT, YES1, EGR2, NCEH1, ZNF234, ZNF805, NOC3L, BAG2, IFNG, HSPH1, FZD6, TMSB15B, NBPF11, SMN2, ZNF439, MTSS1, CAND1, RPGRIP1L, TRERF1, PYHIN1, SGCB, FANCM, LGR4, NDUFAF5, SLC7A6, ACP1, PHLDB2, TRIM2, PFDN4, MRPL19, ZNF609, FGD6, ITGB8, TBC1D31, CFAP44, SDC2, ANKAR, PIK3R3, SENP8, FAM221A, MSI2, MBLAC2, TULP4, GFI1, UST, GPALPP1, NRP1, CACNB2, CXCL8, ZNF528, SDAD1, SLC35F2, CAAP1, ZNF660, EFCAB13, ANKRD18A, ZBED4, MEX3C, ICE2, TIMM21, DARS2, TSPAN13, NUDCD1, LDB2, LIAS, OXCT1, ATP1B1, PDPR, EIF1AX, ZNF761, NUDT12, DFFB, AFG1L, ADGRA3, TAS2R20, CD28, DTHD1, ZFP62, ZNF33B, DBF4, YEATS4, IFT80, NEU3, CHEK2, ZNF658, MS4A14, FUBP3, PARP2, ALKBH8, LIMA1, RBFOX2, SLFN5, NPIPB11, C1orf74, ZNF772, CUL1, SOWAHC, LRRC8C, GDPD1, CCL4, AMIGO2, HRH4, MAF, ZNF582, MCCC2, SPIN3, CIMAP2, SGCD, LRRC1, DUSP19, HSPA14, GNAI1, PLEKHH2, INCENP, BCAS1, SOBP, LSM11, ZCCHC4, NOPCHAP1, ZNF585B, ZNF649, SPRING1, C9orf85, LRATD2, B4GALT6, ZNF846, ZNF664, ZNF382, ACADSB, BANK1, RORA, GPR135, ARMC1, TSSK4, ZNF665, ZNF558, SMARCAD1, ZNF532, AKT3, UBE3A, ELAPOR2, FZD1, MAP4K3, JAKMIP2, GPM6B, ZNF365, CTLA4, ULBP3, ZNF527, CLEC2D, ZNF391, CKAP2, FMO4, TMEM163, KLRG1, SLC25A36, LRBA, GORAB, NCBP2, ZNF726, NEK3, ZSCAN25, POP1, TPH1, ERMARD, ALDH6A1, PAWR, DBR1, RFK, CD200, ZNF304, ZNF626, ADGRF3, ZNF587B, GPR63, GOLGA6L9, CDNF, ZNF543, STYK1, TNIP3, ZNF677, C18orf54, B3GALT2, PRLR, PNPT1, CEP70, ANKRD36B, GEMIN5, ZFP1, ICE1, KLRD1, TRPV3, GNRH1, FAM234B, DYNC2LI1, GSTCD, LMO7, ZNF559, GPR34, DDHD1, NSD2, PTER, ITGA6, ZNF566, RHNO1, METTL8, TFRC, TAF1B, CTPS1, MSANTD2, ZNF883, TMTC4, KLF8, IKZF2, DSC1, PDXDC1, BBS1, RRM1, TTC39B, TNFRSF10A, HSPE1, KCNA2, IFT70A, TTF2, NVL, DIS3L, MYO9A, NAA30, ACTR3C, HSF5, ST8SIA6, STAMBPL1, ERCC6L, RIMS3, CDC23, CFH, ZNF790, DYNC2I1, ZNF850, ARL2BP, ZKSCAN8, GARRE1, L3MBTL4, ANKRD13C, FAM135A, BORA, TFB2M, SNX25, FAM184A, ABCA10, HACD2, SHLD3, PRKACB, ACER2, TXLNG, FAM161A, SFR1, NUDT3, TSLIG3B, PRNP, SMN1, GTF2IRD2B, ARHGEF3, RWDD3, FAT4, CCDC152, DIMT1, RRP15, PTPRO, HIBADH, CDC14A, GVQW3, PTPRK, RFC3, MTX3, HAVCR1, PPFIBP1, AGAP4, CDIN1, ZNF470, ATG4C, ZC2HC1A, TIGD2, NUCKS1, WDR75, ENC1, CTPS2, POLR3B, CMPK1, DGKK, FMNL2, C11orf65, PERP, BMP8A, TAF4B, ZNF709, ZBTB10, RGPD8, USP12, ZNF415, GPR171, ZNF248, PRICKLE1, RNF170, TMEM128, PAICS, TCF12, LUZP1, ZNF257, BBS12, PTPDC1, PODXL, GRAMD2B, EFHC1, IL7, MS4A2, VPS13C, ZNF22, IFNLR1, GLO1, NAA25, ZNF383, SLC39A14, GCLC, CASD1, MYORG, DTWD2, CCDC66, NCR3LG1, NPC1, GATM, SHQ1, MYBL1, PARP15, LEO1, OTUD3, IL17RB, ZNF404, KLRC1, BTBD3, SMC2, TCAF1, IPO5, TRMT13, ZNF318, ZNF836, GNPDA2, NCAPG2, SLC25A32, LRIG2, THUMPD3, KLRC4, UBFD1, PRR4, ZBTB41, MDN1, ATM, HSF2, FANCL, NBEAL1, DNAJC18, TMTC2, SDR42E1, CAMSAP2, CCDC171, TRIM59, ZNF84, CLCN5, SLC26A2, PLEKHG7, MRPL50, MALT1, MBTPS2, LAX1, PDGFD, NARS2, TYW1, BRMS1L, TAS2R5, ITGB3BP, ZSCAN31, ZDHHC23, ROBO1, BTLA, C5orf63, PLEKHG1, USP46, ZNF620, AGBL2, MEF2C, EED, ZNF667, UBE2Q2, NFATC2, SLC35A3, CNTNAP2, ADAT2, LDAH, PMS1, FILIP1L, ZC3H12C, DTX4, PPARA, MPHOSPH9, KIF16B, STK39, CCDC14, SBDS, PLEKHA5, TRIO, GRIP1, BRIP1, NUP35, CEP290, SPINK2, TBC1D32, DDX47, STRBP, GOLGA8N, KLF12, SLC24A1, SLC25A43, DPY19L4, DOCK10, NEO1, SPDL1, QSOX2, GPR183, RYR3, MCM8, HACD3, JMJD7-PLA2G4B, ANKRD36C, HECTD2, MICU3, UGT8, SEMA5A, ZBTB25, ASB16, AGK, CUZD1, ETS1, E2F6, IFT54, RIC8B, HACE1, CCR6, ZNF595, ZSCAN12, PIGW, FKBP14, ANKRD40, GTF3C4, ZNF461, ZNF80, STX2, CCDC85C, PRIMPOL, IL12RB2, YY2, ZNF354B, PTPRM, ZNF572, TTC5, ZNF563, PUS7, CEP78, TVP23C, MOCS3, EOGT, ANKEF1, DZANK1, ETAA1, TMEM237, THUMPD2, DTWD1, KLRC2, BLOC1S5, PDIK1L, ATPSCKMT, RAB30, NFE2L3, ZNF546, SLC39A10, TMEM200A, NOL11, KLRK1, SLC2A13, ARL10, ERC1, POFUT3, MTX2, ZNF471, ZNF490, ZFP3, NUP160, TGFBR3, TYW2, DENND5B, LRRC39, TMEM263, GAS2, CEP57L1, PCBD2, BCOR, RNASEH1, CCDC15, SYTL2, NIPAL3, ZNF268, MCEE, FAM153A, UGGT2, GOLGA8A, MACROD2, ZNF283, THUMPD1, KLHDC1, BNC2, PSMA8, OSBPL10, KANK1, ZNF410, NIPSNAP3B, PRKG2, THAP9, RAD51C, SLC9A7, SPIN4, GPHRB, B3GALNT2, ALG8, ADAMTS5, PON2, AP1S3, CYTH3, FBXO45, CAMK4, CD96, ZNF195, KMO, AOPEP, PLEKHA7, RIOX2, ACVR1C, HDAC8, EEF1E1, FAM169A, ZNF514, CPOX, LIPT1, CPED1, ASMTL, ASF1A, AQP11, ZBTB39, SPRED1, ZNF860, GCNT4, MBIP, UTP25, MIMS1, ZNF302, PHOSPHO2, SH2D1A, TMEM245, RASGRP1, DYRK2, TRUB1, GRPEL2, ZNRF3, PPAT, EXTL2, PHEX, KBTBD8, TNIK, NUGGC, JHY, LANCL1, A2M, PTPRB, MLLT3, KCNQ5, RFXAP, DLG5, UNC45B, FBXL17, TEX30, TSHZ1, C17orf75, CCDC7, GPR174, ZNF570, ACSL6, ANKRD36, TUBE1, GPR18, WDR89, ARL14EP, DZIP3, RAB23, KLHL13, SLC35B4, ZNF266, RFESD, DDX55, SLAIN1, PDE7B, CPAP, BLNK, ABCD2, QRSL1, ATP13A4, FBXO5, ZNF793, RNMT, BCKDHB, CARMIL1, SPMIP4, WNT16, BCL9, ZNF547, ACACA, TXK, ZXDB, PRMT6, CDKL3, ZNF418, SLC25A12, ERI2, IDH3A, POFUT1, SPTBN1, UTP14C, BACE1, NRCAM, ZNF140, HLCS, ACYP1, ESR1, GFM1, RRN3, DORIP1, GEN1, ZNF225, SOCS7, FARP2, DNAJC10, MAP9, KCNMB3, OLA1, BMPR1A, ZNF529, FRRS1, PJVK, ZNF235, FASLG, PPP2R3B, HAUS2, MTR, ZNF577, FAM124B, ICA1L, DUS4L, KRABD2, PPM1K, CR2, HYI, NAA35, PRORP, AXL, MSANTD4, WBP2NL, TAS2R14, PLPP5, ALG9, BORCS7, MINPP1, SLC25A53, APOOL, ZNF23, EPB41L4A, LPIN1, GPR82, PPARGC1B, CEP128, NLN, TCEAL1, IGIP, PPIP5K1, PTPN4, SUCLA2, ASTN2
Column: Table_1.xlsx-Sheet1-blue

Paper: PMC9670818 (part 1 of 6)
